Paper: PMC9464399 (part 1 of 5)
Gene lists read by software from the paper's tables and supplementary files (Rummagene). Names were converted to human gene symbols, whatever the organism studied; row order is not kept.

Column: 12872_2022_2841_MOESM7_ESM.xlsx-Cu-related_HIF-1_target_genes-List_of_HIF-1_target_genes_positively_or_negatively_correlated_with_myocardial_copper_status
Caption: Additional file 7: Table S5. The list of HIF-1 target genes positively or negatively correlated with myocardial copper status
Genes (10): ADM, ANGPT2, CXCR4, EDN1, ETS1, HK2, HMOX1, ITGB2, SERPINE1, VEGFA

Column: 12872_2022_2841_MOESM7_ESM.xlsx-Cu-related_HIF-1_target_genes-Unnamed_1
Caption: Additional file 7: Table S5. The list of HIF-1 target genes positively or negatively correlated with myocardial copper status
Genes (9): ALDOA, GAPDH, GPI, HK1, PDK1, PGK1, PKM, SLC2A1, TPI1

Column: 12872_2022_2841_MOESM7_ESM.xlsx-Cu-related_HIF-1_target_genes-Unnamed_2
Caption: Additional file 7: Table S5. The list of HIF-1 target genes positively or negatively correlated with myocardial copper status
Genes (8): COL5A1, HSP90B1, LOX, MMP14, MMP2, P4HA1, TGFB3, VIM

Column: 12872_2022_2841_MOESM4_ESM.xlsx-all_genes-inflammatory_response; 12872_2022_2841_MOESM4_ESM.xlsx-Inflammatory_response-symbol; 12872_2022_2841_MOESM4_ESM.xlsx-Inflammatory_response-inflammatory_response
Caption: each aforementioned processes exhibited obvious temporal specificity after ischemic injury (Fig. 2A, Additional file **4**)  Additional file 4: Table S2. The list of the top 25 DEGs enriched in inflammatory response, cell proliferation, cardiac fibrosis, and mitochondrial metabolism after MI
Genes (25): ADAM8, CAMP, CXCL1, CXCL8, CXCR1, FCAR, GCA, IL18RAP, IL1B, IL1R2, IL1RN, IL33R, LCN2, MEFV, PADI4, PTX3, S100A8, S100A9, SELE, SELL, SLAMF1, SOCS3, THBS1, TREM1, TREML2

Column: 12872_2022_2841_MOESM4_ESM.xlsx-all_genes-cell_proliferation; 12872_2022_2841_MOESM4_ESM.xlsx-cell_proliferation-symbol
Genes (25): ADORA3, BUB1, CCDC88A, CCNA2, CCNB1, CDK1, CEACAM1, CIP2A, DOCK2, EZH2, FOXM1, HGF, ITGA4, KIF20B, LGMN, MCM10, MKI67, MNDA, PTPRC, RPS6KA1, SCIN, SHCBP1, TACC3, TNFSF13B, TNFSF8

Column: 12872_2022_2841_MOESM4_ESM.xlsx-all_genes-ECM_remodeling; 12872_2022_2841_MOESM4_ESM.xlsx-cardiac_fibrosis-symbol
Genes (25): ACAN, ADAMTS2, AEBP1, BGN, COL11A1, COL1A1, COL21A1, COL3A1, COL5A1, COL8A1, COMP, DDR2, EFEMP1, ELN, FBN1, FMOD, FN1, LOX, LTBP2, MGP, MXRA5, SMOC2, SPARC, THBS2, TNFRSF11B

Column: 12872_2022_2841_MOESM4_ESM.xlsx-all_genes-mitochondrial_metabolism; 12872_2022_2841_MOESM4_ESM.xlsx-mitochondrial_metabolism-symbol
Genes (25): ACOT11, ALDOC, CKMT2, COQ10A, COQ9, COX6A2, COX7A1, CPT1B, DGAT2, DOK7, ENO3, GPT2, LDHD, LRRC10, MPC1, MYOC, MYOM2, NDUFS6, PFKM, PGAM2, PHKG1, PPP1R1A, PRODH, PYGM, SLC25A4

Column: 12872_2022_2841_MOESM6_ESM.xlsx-VST_of_HIF_target_gene-gene_name
Caption: (|log2FC|> 0.58 and p value < 0.05) during the progression of MI (Additional file **6**)  Additional file 6: Table S4. The list of 89 significantly changed HIF-1 target genes in the ischemic monkey heart
Genes (89): ABCB1, ABCG2, ADM, ADRA1B, AK3, ALDOA, ANGPT2, ANKRD37, BNIP3, BNIP3L, CA9, CCNG2, CD99, CDKN1A, CITED2, COL5A1, CP, CTSD, CXCL12, CXCR4, DDIT4, EDN1, EGLN1, EGLN3, ENG, ENO1, ETS1, FECH, FLT1, FN1, FURIN, GAPDH, GPI, GPX3, GYS1, HK1, HK2, HMOX1, HSP90B1, ID2, IGF2, IGFBP1, IGFBP2, IGFBP3, ITGB2, KDM3A, KDM4B, KDM4C, KRT18, LDHA, LOX, LRP1, MCL1, MET, MMP14, MMP2, MXI1, NAMPT, NDRG1, NOS2, NOS3, NPM1, NR4A1, NT5E, P4HA1, P4HA2, P4HTM, PDGFA, PDK1, PFKFB3, PFKL, PGK1, PKM, PLAUR, PMAIP1, PPP5C, RCOR2, SERPINE1, SLC2A1, SLC31A1, STC2, TFRC, TGFA, TGFB3, TGM2, TPI1, UGP2, VEGFA, VIM

Column: 12872_2022_2841_MOESM5_ESM.xlsx-Sheet1-Table_S3_Known_HIF-1_target_genes
Caption: different times after MI with the previously validated HIF-1 target gene set (Additional file **5**)  Additional file 5: Table S3. The list of previously validated HIF-1 target genes
Genes (102): ABCB1, ABCG2, ADM, ADRA1B, AK3, ALDOA, ANGPT2, ANKRD37, BHLHE40, BHLHE41, BNIP3, BNIP3L, CA9, CCN2, CCNG2, CD99, CDKN1A, CITED2, COL5A1, CP, CTSD, CXCL12, CXCR4, CYP2S1, DDIT4, EDN1, EGLN1, EGLN3, ENG, ENO1, EPO, ETS1, FECH, FLT1, FN1, FURIN, GAPDH, GPI, GPX3, GYS1, HK1, HK2, HMOX1, HSP90B1, ID2, IGF2, IGFBP1, IGFBP2, IGFBP3, ITGB2, KDM3A, KDM4B, KDM4C, KRT14, KRT18, KRT19, LDHA, LEP, LOX, LRP1, MCL1, MET, MMP14, MMP2, MXI1, NAMPT, NDRG1, NOS2, NOS3, NPM1, NR4A1, NT5E, P4HA1, P4HA2, P4HTM, PDGFA, PDK1, PFKFB3, PFKL, PGK1, PKM, PLAUR, PMAIP1, PPP5C, PROK1, RBP2, RCOR2, SERPINE1, SLC2A1, SLC31A1, STC2, TERT, TF, TFF3, TFRC, TGFA, TGFB3, TGM2, TPI1, UGP2, VEGFA, VIM

Column: 12872_2022_Article_2841.nxml--Primer
Caption: [11]. A total of 89 HIF-1 target genes were identified to be significantly changed (|log**2**)  Significantly changed HIF-1 target genes in the ischemic heartPFKFB3TFRCTGM2UGP2NT5ETGFATGFB3VIMPDK1TPI1VEGFA
Genes (11): ANGPT2, CDK1, COL1A1, COQ9, CXCR1, LDHA, LOX, P4HA1, SLC2A1, TBP, VEGFA

Column: 12872_2022_Article_2841.nxml--Cluster
Genes (10): ADM, ADRA1B, AK3, ALDOA, ANGPT2, ANKRD37, CA9, CCNG2, CD99, CDKN1A

Column: 12872_2022_Article_2841.nxml--Gene_symbol
Genes (12): ABCB1, ABCG2, CITED2, CP, CTSD, CXCL12, DDIT4, EGLN1, EGLN3, ENO1, ETS1, FURIN

Column: 12872_2022_Article_2841.nxml--Unnamed_2
Genes (13): BNIP3, COL5A1, EDN1, FECH, FLT1, FN1, GAPDH, GPI, HMOX1, HSP90B1, ID2, IGFBP2, KDM3A

Column: 12872_2022_Article_2841.nxml--Unnamed_3
Genes (13): CXCR4, ENG, GYS1, HK1, HK2, IGFBP1, IGFBP3, ITGB2, KDM4B, KDM4C, LDHA, MCL1, MET

Column: 12872_2022_Article_2841.nxml--Unnamed_4
Genes (13): GPX3, IGF2, KRT18, LRP1, MMP14, MMP2, NDRG1, NOS2, NOS3, NPM1, NR4A1, P4HTM, PDGFA

Column: 12872_2022_Article_2841.nxml--Unnamed_5
Genes (13): LOX, MXI1, NAMPT, P4HA1, P4HA2, PFKL, PGK1, PKM, PLAUR, PMAIP1, PPP5C, RCOR2, SERPINE1

Column: 12872_2022_Article_2841.nxml--Unnamed_6
Genes (11): NT5E, PDK1, PFKFB3, TFRC, TGFA, TGFB3, TGM2, TPI1, UGP2, VEGFA, VIM

Column: 12872_2022_2841_MOESM3_ESM.xlsx-all_genes-1_d_vs_sham_up; 12872_2022_2841_MOESM3_ESM.xlsx-IA_1d_vs_sham_up-symbol
Caption: groups is shown in Fig. 1C, and gene details are presented in Additional file **3**  Additional file 3: Table S1. Differentially expressed genes (DEGs) in the ischemic heart at 1, 7, and 28 days after MI
Genes (1232): ABCA1, ABCB1, ABCC4, ABCE1, ABCG1, ABHD2, ABHD5, ABI1, ABL2, ACOD1, ACSL3, ACSL4, ACSL5, ACTB, ACTG1, ACTN1, ACTR2, ACTR3, ACVR1B, ADAM8, ADAMTS1, ADAMTS4, ADAMTS8, ADAMTS9, ADGRE1, ADGRE2, ADGRG1, ADGRL4, ADM, ADSL, ADSS2, AEN, AGO2, AHI1, AIM2, AJAP1, AK9, AKAP12, ALCAM, ALOX5AP, AMD1, AMOTL1, AMPD2, ANGPT2, ANGPTL4, ANKRD1, ANKRD12, ANKRD2, ANO6, ANPEP, ANXA2, AOAH, APEX1, APOBEC3A, APOBEC3B, APOBR, APOLD1, AQP9, ARAP2, ARC, AREG, ARF4, ARF6, ARG2, ARHGAP26, ARHGAP30, ARHGAP5, ARHGAP9, ARHGDIA, ARID4B, ARID5A, ARID5B, ARL13B, ARL5B, ARMC12, ARRB2, ARRDC3, ARSJ, ASAP1, ATF1, ATF3, ATF4, ATP10A, ATP11C, ATP13A3, ATP1A1, ATP1B3, ATP6V1A, ATP8B1, ATP8B4, ATXN7, ATXN7L2, AUTS2, AVPR1A, AZU1, B3GNT5, B4GALT5, BACH1, BAG3, BASP1, BATF, BATF3, BAZ1A, BCAR1, BCL10, BCL2A1, BCL2L1, BCL3, BCL6, BCR, BDKRB2, BEND3, BEST1, BHLHE40, BHLHE41, BICDL1, BIN2, BIRC2, BIRC3, BLOC1S6, BLTP3B, BMAL1, BMPR1B, BMPR2, BORA, BRIX1, BTG1, BTG2, BYSL, BZW1, C1QTNF1, C2CD4B, C3AR1, C5AR1, C5AR2, CA2, CA6, CACNB1, CAMP, CAMSAP2, CAPG, CAPN15, CASP5, CASP7, CAST, CBARP, CBLB, CCDC50, CCDC71L, CCDC86, CCDC88A, CCDC88B, CCL11, CCL2, CCL22, CCL3, CCN1, CCN2, CCNH, CCNL1, CCR1, CCRL2, CCT2, CD14, CD163, CD164, CD177, CD300A, CD300LB, CD300LD, CD300LF, CD44, CD46, CD48, CD53, CD55, CD83, CDC37L1, CDC42EP4, CDC42SE1, CDCA2, CDK17, CDKN1A, CDR2, CDV3, CEACAM3, CEBPB, CEBPD, CEBPG, CEBPZ, CEMIP, CEMIP2, CEP170B, CEP85L, CFAP45, CFLAR, CFP, CGA, CGAS, CH25H, CHAC1, CHD1, CHIC2, CHKA, CHORDC1, CHRNA3, CHRNE, CHST11, CHST2, CHSY1, CIMAP1B, CISH, CIT, CLEC2B, CLEC4A, CLEC4D, CLEC4E, CLEC5A, CLIP1, CLK1, CMIP, CNKSR3, CNN1, COL27A1, COL4A1, COL8A2, COPS2, CORO1A, COTL1, CREB5, CREM, CRLF2, CRY1, CSF1, CSF2RB, CSF3, CSF3R, CSGALNACT2, CSRNP1, CSTA, CTPS1, CTSL, CTTNBP2NL, CWC22, CX3CL1, CXCL1, CXCL16, CXCL6, CXCL8, CXCR1, CXCR2, CXCR4, CYLD, CYP1A1, CYP27B1, CYRIA, CYTH1, CYTH4, CYTIP, DAPK1, DAPP1, DAW1, DBF4, DCAF13, DCAF4, DCSTAMP, DCUN1D3, DDIT3, DDX10, DDX21, DDX3X, DDX52, DEDD2, DEK, DENND2C, DENND3, DENND4A, DEPP1, DGKD, DHX36, DHX37, DIPK1A, DIPK2A, DKC1, DKK1, DNAH17, DNAJB1, DNAJB4, DNAJB5, DNAJC2, DNAJC21, DNAJC3, DNTTIP2, DOCK2, DOK3, DOT1L, DTX3L, DUSP1, DUSP10, DUSP14, DUSP2, DUSP6, DUSP9, DYSF, E2F8, EAF1, EAF2, EDN1, EDN2, EFHD2, EGFR, EGR1, EGR2, EGR3, EGR4, EIF2AK3, EIF3J, EIF4A1, EIF4E, EIF5, EIF5B, ELF1, ELF4, ELL, ELL2, ELMO3, ELOVL5, EMB, EML4, EMP1, EMP3, ENAH, ENO1, ENTPD7, ENTREP1, EPHA2, EPOP, ERN1, ERO1A, ERRFI1, ERVV-2, ESCO1, ETF1, ETNPPL, ETS2, ETV3, EVA1C, EVI2B, EXT1, EZH2, F2RL1, F2RL3, F3, FADS3, FAM110C, FAM110D, FAS, FBP1, FCAR, FCER1G, FCGR2A, FCRLA, FEM1B, FEM1C, FERMT3, FGFRL1, FGL2, FGR, FILIP1L, FJX1, FKBP14, FKBP5, FLNC, FMNL1, FNDC4, FNIP2, FOS, FOSB, FOSL1, FOSL2, FPR1, FPR2, FRMD4A, FRMD6, FRMD8, FST, FUT7, FYB1, G6PD, GABPB1, GADD45A, GADD45B, GADD45G, GAL, GALNT3, GAN, GAP43, GAR1, GATAD2A, GBP3, GCA, GCH1, GDNF, GEM, GEMIN4, GFOD1, GFPT2, GK, GK5, GLIPR1L2, GLIPR2, GLT1D1, GLUL, GMFG, GMIP, GNA13, GNA15, GNL2, GNL3, GNPNAT1, GOLGA4, GORAB, GPATCH4, GPR132, GPR141, GPR183, GPR3, GPR35, GPR4, GPR65, GPR84, GPRC5A, GPSM3, GRWD1, GSG1, GSPT1, GTF2IRD1, GTPBP4, HAMP, HAS1, HAS2, HAUS6, HBA1, HBB, HBEGF, HCK, HCLS1, HEATR1, HES1, HES2, HIF1A, HIVEP2, HIVEP3, HK1, HK2, HK3, HM13, HMGA1, HMOX1, HMX3, HOPX, HSH2D, HSP90AA1, HSPA13, HSPA14, HSPA4L, HSPA5, HSPA6, HSPH1, ICAM1, IDO1, IER3, IER5L, IFFO2, IFI30, IFNGR1, IFRD1, IGSF6, IL10RA, IL11, IL13RA1, IL17RA, IL18, IL18R1, IL18RAP, IL1A, IL1B, IL1R1, IL1R2, IL1RN, IL2RA, IL33R, IL3RA, IL4I1, IL4R, IL6, IL6R, IL6ST, IL7R, INHBA, INSIG1, IPMK, IPO4, IPO7, IRAK2, IRF1, IRF5, IRF8, ISG20, ITGA2, ITGA5, ITGAM, ITGAV, ITGB2, ITGB3, ITPKC, JAK3, JDP2, JMJD1C, JUNB, KCNA3, KCNE4, KCNJ14, KCNJ15, KCNK13, KCNK3, KDM6B, KDM7A, KIF18A, KIF20B, KITLG, KLF10, KLF16, KLF6, KLF7, KLHDC8A, KLHDC8B, KLHL2, KLHL29, KLHL40, KLHL41, KLHL6, KRT18, KYNU, LAMC2, LAT2, LCN2, LCORL, LCP1, LCP2, LDHA, LDLR, LDLRAD3, LHFPL2, LIF, LIG4, LILRA2, LILRA3, LILRA5, LILRB1, LIMD2, LIMS1, LIPG, LITAF, LMCD1, LMNB1, LONRF3, LPAR2, LPIN2, LPXN, LRFN2, LRRC25, LRRC32, LRRC4, LRRC59, LRRC69, LRRC8A, LRRC8B, LRRC8C, LRRFIP1, LRRTM3, LTB4R, LYAR, LYN, LYPD3, LYSMD3, LYZ, MAB21L3, MAFF, MAFG, MAFK, MAK16, MAL2, MALT1, MAMLD1, MAP2K3, MAP3K14, MAP3K8, MAPK6, MARCHF1, MARCO, MAST4, MCEMP1, MCL1, MCTP1, MDFI, MDM2, MEDAG, MEFV, MEGF9, MET, METRNL, MFSD2A, MGAT2, MID1IP1, MIDN, MIS12, MLLT11, MMP1, MMP10, MMP19, MMP25, MMP8, MMP9, MNDA, MPHOSPH10, MPP3, MPZL3, MRTO4, MS4A4A, MSN, MSR1, MT1E, MT1X, MT2A, MTFR2, MTHFD1L, MTHFD2, MXD1, MYC, MYCL, MYD88, MYH9, MYO1E, MYO1F, MYO1G, MYSM1, NAA15, NAA50, NABP1, NAIP, NAT16, NAV2, NCF1, NCF2, NCF4, NCKAP1L, NCOA7, NDEL1, NDFIP2, NDRG1, NEDD9, NEFL, NEK1, NFAM1, NFE2, NFIL3, NFKB1, NFKBIA, NFKBIB, NFKBID, NFKBIE, NIBAN2, NIFK, NIP7, NKAPD1, NLRP12, NLRP3, NOC3L, NOCT, NOD2, NOL10, NOL6, NOLC1, NOP2, NOP56, NOP58, NPL, NPPB, NR1D1, NRCAM, NRG1, NRIP1, NSRP1, NUAK2, NUCLEOLIN, NUDCD1, NUDT5, NUFIP1, NUP153, NUP50, NUS1, NXPE3, NXT1, ODAM, OLFM2, OLFM4, OPRL1, ORAI2, OSBPL11, OSBPL3, OSM, OSMR, OSTM1, OTUD1, OTUD4, P2RX5, P2RY13, PABPC1, PADI4, PAG1, PAK1IP1, PAK3, PALM2AKAP2, PANX1, PAPPA, PAQR9, PARD6A, PARP14, PBDC1, PCSK1N, PDE1B, PDE4B, PDLIM3, PDLIM4, PDPN, PELI1, PELO, PFKFB3, PFKFB4, PGD, PGF, PGLYRP1, PHACTR4, PHLDA1, PHLDA2, PI15, PIBF1, PICALM, PIGA, PIK3AP1, PIK3C2A, PIK3CG, PIK3R5, PILRA, PISD, PITPNB, PITPNC1, PLA1A, PLAC8, PLAT, PLAU, PLAUR, PLCB2, PLEK, PLEKHG1, PLEKHG4B, PLEKHO1, PLEKHO2, PLK2, PLK3, PLOD2, PLPP5, PLSCR1, PLXNC1, PM20D2, PNP, PNPLA8, POLR1C, POLR1F, POLR1G, POU2F2, PPA1, PPAN, PPAT, PPBP, PPIG, PPP1R15A, PPP1R18, PPP2R1B, PPP4R2, PPRC1, PRAM1, PRDM1, PRDM8, PRKCB, PROCR, PRP4K, PRPF38B, PRPF40A, PRSS23, PSMD12, PTAFR, PTBP3, PTGER2, PTGER4, PTGS2, PTP4A1, PTPN1, PTPN12, PTPN2, PTPN6, PTPN7, PTPRC, PTPRE, PTPRJ, PTPRN, PTRH2, PTX3, PUM3, PUS7, PVR, PVRIG, PXDC1, PXN, PYCARD, PYGL, QPCT, R3HDM4, RAB22A, RAB27A, RAB31, RAB44, RAB7B, RAB8B, RAD51AP1, RAI14, RALB, RALGAPA2, RAPGEF4, RAPH1, RARA, RASA2, RASD1, RASGRP4, RASL11B, RASSF2, RASSF5, RBBP6, RBBP8, RBM3, RBM47, RBMS1, RCAN1, RCL1, RDH10, REL, RELB, RELL1, RELT, RETN, REV3L, RFX3, RGS1, RGS16, RGS18, RGS19, RGS2, RGS4, RHEX, RHOG, RHOH, RHOU, RIF1, RIGI, RIOK1, RIPK2, RIPOR2, RLF, RMDN2, RMP64, RNASE10, RNASE3, RND1, RND3, RNF122, RNF138, RNF149, RNF175, RNF19B, RNF214, RNF223, RNF39, ROCK2, RORA, RP2, RPF2, RPS26, RPS6KA3, RPS6KB1, RRAD, RRAS2, RRM2, RRP1, RRP12, RRP15, RRP9, RRS1, RSRC2, RTN4, RUBCNL, RUFY3, RUNX1, RUSC2, RYBP, S100A4, S100A8, S100A9, SACK1G, SACK1H, SACS, SAMD8, SAMD9, SAMD9L, SAMSN1, SAP30, SARS1, SASH3, SAT1, SBNO2, SCG2, SCIMP, SCML1, SCN2A, SDAD1, SDC4, SEC23B, SEC24A, SEC62, SEL1L3, SELE, SELENOH, SELL, SELPLG, SEMA3F, SEMA4A, SEMA6D, SEMA7A, SERP1, SERPINA1, SERPINA3, SERPINB1, SERPINB10, SERPINB2, SERPINB8, SERPINE1, SERPINF2, SERTAD1, SESN2, SFN, SFPQ, SGK1, SGMS2, SH2B2, SH2B3, SH2D5, SH3TC1, SHB, SHCBP1, SHISA2, SIGLEC11, SIGLEC5, SIK1, SIRPB2, SKIL, SLA, SLAMF1, SLAMF7, SLC16A10, SLC16A3, SLC16A6, SLC1A5, SLC20A1, SLC25A22, SLC25A25, SLC25A37, SLC27A2, SLC2A1, SLC2A3, SLC2A5, SLC2A6, SLC30A7, SLC31A2, SLC35F2, SLC38A2, SLC38A6, SLC39A14, SLC39A8, SLC3A2, SLC43A2, SLC43A3, SLC46A2, SLC4A7, SLC6A17, SLC7A1, SLC7A2, SLC7A5, SLC9A7, SLCO4A1, SLCO4C1, SLK, SMAD3, SMAP2, SMIM15, SMN1, SMURF2, SNAI1, SNX20, SOAT1, SOCS1, SOCS3, SOD2, SORL1, SOWAHC, SP100, SPAG1, SPAG4, SPAG9, SPATA2L, SPHK1, SPI1, SPRED1, SPRED3, SPRY4, SPSB1, SPTY2D1, SREBF1, SRFBP1, SRGAP1, SRGN, SRP72, SRPK2, SRPX2, SRSF2, SRSF7, SRXN1, ST3GAL6, STAC3, STAP1, STARD13, STAT3, STAT4, STC1, STEAP1, STEAP4, STING1, STK17A, STK17B, STK40, STMN2, STRIP2, STX11, STXBP2, SYK, SYNCRIP, SYTL3, TAC1, TAF1D, TAF4B, TAGAP, TAGLN, TANC1, TAX1BP1, TBC1D15, TBL2, TDG, TDO2, TENT5A, TES, TEX10, TFPI, TFPI2, TFR2, TGFB2, TGS1, THAP2, THBD, THBS1, THBS2, THEMIS2, TIAM1, TICAM1, TIMP1, TIPARP, TLCD1, TLE3, TLNRD1, TLR1, TLR10, TLR2, TLR4, TLR6, TM4SF1, TM9SF3, TMED5, TMED6, TMEM140, TMEM156, TMEM165, TMEM184A, TMEM41B, TNC, TNF, TNFAIP2, TNFAIP3, TNFAIP6, TNFRSF10A, TNFRSF10B, TNFRSF1B, TNFRSF6B, TNFRSF8, TNFSF13B, TNFSF14, TNFSF8, TNFSF9, TNIP2, TOP1, TP53BP2, TPBG, TPM3, TPM4, TPX2, TRAF3, TRAF3IP2, TRAF4, TREM1, TREML1, TREML2, TRIB1, TRIB3, TRIM16, TRIM55, TRPC6, TRPM2, TRPM6, TSC22D2, TSPYL2, TSR1, TTC39B, TTK, TUBA1A, TUBB6, TULP3, TUT7, TXLNG, TXNRD1, TYW5, U2SURP, UAP1, UBASH3B, UBC, UBE2D3, UCHL3, UCK2, UGCG, UGDH, UHRF1, UPP1, URB1, URB2, USP12, USP15, USP16, USP32, USP36, USP53, UTP15, UTP20, UTP25, UTP4, VASP, VAV1, VCAN, VDR, VEGFA, VGF, VMO1, VMP1, VPS37B, WAS, WASF1, WBP4, WDFY4, WDR43, WDR46, WFDC1, WNT9A, XBP1, XIRP1, XIRP2, XPO6, YARS1, YES1, YOD1, YWHAG, ZBTB2, ZBTB21, ZC3H12A, ZC3H15, ZCCHC2, ZDHHC20, ZDHHC9, ZFP36, ZMYND19, ZNF121, ZNF200, ZNF267, ZNF292, ZNF460, ZNF469, ZNF484, ZNF583, ZNF593, ZNF614, ZNF655, ZNF800, ZNF81, ZNF823, ZNHIT6, ZSWIM4, ZSWIM6, ZYX

Column: 12872_2022_2841_MOESM3_ESM.xlsx-all_genes-1_d_vs_sham_down; 12872_2022_2841_MOESM3_ESM.xlsx-IA_1d_vs_sham_down-symbol
Genes (511): AASDH, ABCA12, ABCB9, ABHD8, ABO, ACBD4, ACOT11, ACP5, ADGRA2, AGFG2, AIF1L, ALS2CL, ANKRD35, APBA1, APLNR, ARFGAP1, ARHGEF17, ARHGEF37, ARHGEF39, ARHGEF9, ARL16, ARMC7, ASB13, ASB8, ATP1B2, ATP7B, B3GALT2, BAHCC1, BBS10, BCAS4, BCDIN3D, BCL11A, BLNK, BLOC1S3, BMPER, BORCS6, CABCOCO1, CABLES1, CACNA2D2, CACNB2, CACNB3, CALHM2, CAMKK1, CARD10, CARMIL1, CBFA2T2, CBR4, CBS, CBX2, CBX8, CC2D2A, CCDC121, CCDC51, CCDC88C, CCDC89, CCL13, CCL26, CCM2L, CD38, CDCA8, CELSR2, CEP162, CHAF1B, CHRM2, CHST14, CIITA, CLDN10, CMKLR2, CMPK2, CNGB1, CNPY4, COL11A2, COL1A2, COL3A1, CPEB3, CRYBG2, CTNS, CXXC5, CYBC1, DAB1, DACT3, DAPK2, DBF4B, DCLRE1A, DISP1, DNAL4, DPF3, ECHDC3, EFNA2, EFS, EHMT2, EID2B, EIF1B, ENOX1, EPHA4, ESPL1, ETV1, EXD2, EXOC3L2, EYA1, FABP5, FAM110B, FAM124A, FAM124B, FAM13C, FAM168A, FAM234B, FAM50B, FAM53B, FAM78A, FANCF, FAT1, FBXL15, FBXL18, FBXL8, FCER1A, FGD5, FGF13, FGF16, FGFR2, FLRT3, FOXD3, FOXS1, FRMD5, FZD2, FZD4, GAB1, GAL3ST3, GCNT2, GDPGP1, GEMIN6, GINS1, GOLPH3L, GPC3, GPR153, GPX8, GRAP, GTF2A1L, GVQW3, HAAO, HAND2, HCN4, HES5, HEXIM2, HMCN1, HOXB6, HOXD1, HPS4, HS1BP3, HSPA1L, HTR1D, HTR5A, HTRA1, HVCN1, ID1, IFT172, IFT70A, IL27RA, IMP3, INCENP, ING4, INKA1, IRAK1BP1, IRS1, IRX5, ITGA11, ITLN1, JRK, KAT7, KCNA5, KCNB1, KCNJ1, KCNJ12, KCNJ16, KCNMB3, KCNQ4, KCNS3, KCTD1, KDM4D, KIAA1549, KIAA1671, KIF15, KIF4A, KLHL11, KLHL25, KLRK1, KRABD3, LAMA3, LARGE2, LDLRAP1, LHX6, LIN52, LIPA, LIPT2, LIX1L, LMAN2L, LMBR1L, LNP1, LPAR5, LPCAT4, LRFN3, LRIG2, LRRC10, LRRC17, LRRC3B, LRRC55, LRRC61, LRRC75A, LRRN1, LRRN2, LYSMD4, MACROH2A2, MAGEF1, MALL, MAOB, MAP2K6, MAP3K4, MAPK12, MARCHF8, MARVELD1, MAVS, MAZ, MBLAC2, MCM3, MED18, MEIS1, MEOX2, MESP2, MFNG, MFSD11, MGLL, MMACHC, MMP11, MMP15, MMRN2, MOXD1, MRFAP1L1, MSH2, MTMR4, MVB12B, MYORG, MYPOP, NAALADL1, NCAPD2, NDNF, NDOR1, NEURL1B, NIPAL3, NIPSNAP1, NMNAT1, NMUR1, NOS1AP, NOTCH3, NR1D2, NR2F2, NRARP, NREP, NRIP2, NRP1, NSL1, NTRK3, NUDT12, NUP43, NYNRIN, OAS2, OLFML2A, OSBPL7, OTOF, P2RY12, PAFAH1B3, PAIP2B, PAQR7, PCDH12, PDE7B, PDP2, PER3, PEX11B, PEX12, PGAP4, PGBD1, PGBD4, PHETA1, PIK3C2B, PIK3IP1, PIK3R2, PIP4K2C, PIPOX, PIR, PKNOX2, PLA2G2D, PLA2G5, PLCG1, PLD1, PLEKHA7, PLEKHG7, PLEKHH3, PLPP7, PLSCR4, PLXND1, PNMA8A, POGLUT2, POLE, POLR3B, PPARA, PPARGC1B, PPP1R16B, PPP1R26, PPWD1, PRAG1, PRIMPOL, PROB1, PRR12, PRRG3, PRRT1, PRRT2, PRSS35, PSKH1, PTPRO, PXYLP1, PYGO2, RAB42, RARB, RARG, RCAN3, RCOR2, RD3L, RECQL5, REEP4, RERGL, RETREG3, RFC5, RHOBTB1, RHOBTB2, RNASE1, RNASEL, RNF166, RNF168, RNF26, RTN4R, RUNDC3B, S100PBP, SBK1, SEMA5B, SEMA6C, SENP8, SEPTIN4, SERTAD4, SESN3, SGPP1, SIGLEC1, SIRT4, SKIDA1, SLC16A5, SLC25A34, SLC25A42, SLC26A9, SLC27A1, SLC29A3, SLC2A10, SLC2A12, SLC35B4, SLC35E2B, SLC35F1, SLC45A1, SLC45A3, SLC46A1, SLC6A1, SLC7A9, SLC9A5, SLC9A9, SLITRK4, SMAD6, SMARCAL1, SMUG1, SNX33, SOX13, SOX18, SOX4, SPOCD1, SPON2, SRGAP3, SSUH2, STK32B, STRADA, SUFU, SWSAP1, SYDE1, SYNC, SYT11, SYT7, TBX2, TBX20, TBX3, TCF15, TCF19, TCF21, TCP11L2, TEDC2, TEF, THAP3, THSD1, TIGD6, TIPE1, TIRAP, TK2, TLCD5, TMCO4, TMEM106A, TMEM150C, TMEM177, TMEM215, TMEM26, TMEM265, TMEM79, TMPRSS13, TMT1A, TNFRSF19, TNFSF10, TNN, TOB1, TONSL, TOR4A, TP53INP1, TPD52L1, TRABD2A, TRIM32, TRIM45, TRIM6, TRIM65, TRIM68, TRIM7, TRIML2, TSPAN11, TSPAN15, TTC5, TTI2, TUB, TUBD1, TULP2, UBA7, UBE2T, UNC5B, UPK3A, USHBP1, USP21, USP40, VANGL1, VASH1, VIPAS39, VMAC, VPS33B, VSIG10, VSIG4, WNK4, WRAP73, WSCD1, XKR8, XPO1, ZAP70, ZBED3, ZBED8, ZBTB12, ZBTB25, ZBTB3, ZBTB45, ZCCHC24, ZFP41, ZFP62, ZFP64, ZKSCAN4, ZKSCAN5, ZKSCAN7, ZMYM3, ZNF132, ZNF135, ZNF14, ZNF169, ZNF174, ZNF213, ZNF230, ZNF251, ZNF254, ZNF266, ZNF333, ZNF33B, ZNF362, ZNF423, ZNF425, ZNF436, ZNF521, ZNF541, ZNF546, ZNF548, ZNF549, ZNF554, ZNF594, ZNF607, ZNF613, ZNF618, ZNF627, ZNF691, ZNF70, ZNF792, ZNF827, ZNF862, ZSCAN12, ZSCAN20, ZSCAN26, ZSCAN30, ZSWIM1, ZSWIM9
